Gene lists read by software from the paper's tables and supplementary files (Rummagene). Names were converted to human gene symbols, whatever the organism studied; row order is not kept.

Genes (11): TIMM8A NDRG1 PJVK PMP22 NEFL DIAPH3 WFS1 TMEM126A FXN OTOF MPZ
Column: gm212.nxml--Gene
Caption: and loci implicated in the pathogenesis of AN so far are listed in Table **1**  Genes and loci implicated in the pathogenesis of auditory neuropathy (AN) with corresponding phenotypesOTOFPJVKDIAPH312 S rRNA (T1095C)PMP22MPZNF-LNDRG1GJB3 (Cx31)GJB1 (Cx32)OPA1 (R445H)TMEM126AFXNTIMM8AWFS1MTND4 (11778mtDNA)

Paper: PMC3025433
